Paper: PMC11831486 (part 2 of 2)
Gene lists read by software from the paper's tables and supplementary files (Rummagene). Names were converted to human gene symbols, whatever the organism studied; row order is not kept.

Column: ADVS-12-2410142-s004.xlsx-Proteomic_results_TMT-Gene_name
Genes (1646): MGAT5, SLURP1, CFHR5, ITGA11, BLVRB, GSTM2, FLG2, ATF6B, SPARC, ARPC1B, ORM1, JCHAIN, CLUL1, TUBA1A, APOF, SCGB1A1, INHBE, SERPINF1, ATF6, SELPLG, COCH, RHOB, CYCS, ILF2, ENTPD4, IDH3B, LILRA2, MYL12B, FCAMR, FCN3, ACO2, AMY2A, GNB2, CALD1, CTSG, CAPN1, PSMA1, SOD2, UFL1, YWHAE, PSMB9, CELA3A, NCAN, DSC2, EXTL2, LTF, CDH2, SRP72, TNXB, TKT, ALDOA, PCDHGB6, YIPF3, GM2A, ZNF516, ADH5, CP, NCCRP1, UMOD, KRT4, BTD, JUND, CDHR2, SCG2, DSCAM, PRDX4, ITGAL, F13B, NOMO1, RTN4, APOA1, HNRNPA1, PSMB1, SPON2, IL1RAP, MMP14, STOM, SEMA4D, VCAM1, PCBP1, CCN5, PSMA7, TPP1, TXNRD1, HSP90AB1, C8A, PDCD6IP, PRDX5, TARS1, RELN, P4HB, TUBA1B, SFTPD, FAP, H2AC18, TNFSF13B, HSPA2, TMPRSS4, USP14, F5, COL4A2, CLEC4F, NAGLU, PRG2, C1orf56, HSPA5, CD226, NBAS, PPP2R1A, PSIP1, SPARCL1, ITIH2, GAPDHS, CDH1, DOCK1, ALDH1A1, GALNT2, NAPA, CPD, HEG1, DIAPH3, PTPRG, BCAM, MST1, CHL1, CFH, PLS3, PLOD1, ANPEP, MEGF10, TREH, DBI, HMCN2, ALB, ALDOC, ZNF142, DDAH2, GP1BA, APMAP, TTR, ATRX, PPP1R7, SEMA3F, C16orf89, MRPL50, SFTPA1, HSPA1L, C4BPB, TDO2, GAL3ST1, GDF2, ENO2, IGF1, EMCN, A2ML1, TXNDC5, PROZ, KCTD12, TSKU, PRSS1, DBNL, SERPINB4, CHI3L1, PNP, PDCD1LG2, ADAMTSL3, RET, PTPRC, MARCO, CD55, VCL, PSMB8, ATIC, CYP11A1, NRG1, COTL1, TMSB4X, SEMA4C, CILP2, PTPRZ1, PRSS3, HNRNPL, ACY1, RTN4RL2, LTBP3, PIGR, AOX1, RAC1, TUBA1C, COL3A1, LILRA3, HBG2, CPQ, GUCA2A, ENPP3, QSOX2, GPD1, RSPO1, SEZ6L, DEFA1, CPN2, RARRES2, DMBT1, BOLA2, ILK, TGM2, BPNT2, CAPNS1, KRT9, FAM20B, CFHR1, NEGR1, YEATS4, C1R, HLA-B, GSTO1, SIGLEC1, SACK1C, SHBG, CAT, CCDC40, TUBB1, ARHGDIB, FLNC, DCBLD1, CCL14, PSMA5, CDH5, PTPRD, NPEPPS, ICOSLG, EXT2, RAC3, NECTIN3, USP5, IGFBP2, ANXA2, POSTN, N4BP2, CHGA, CEACAM1, CA1, TDRKH, CFL2, COLEC11, F7, RCN1, CTSC, MAP4K5, SEMA6D, CLN5, CDH6, CDC37, CLSTN3, TNFAIP6, CA3, SFTPB, KLKB1, ITGAM, FMOD, PROS1, S100A3, OLFM2, CASKIN1, PLEC, PITHD1, PKDCC, ALDH16A1, PTGFRN, ERBB2, PON1, ESD, ADGRF5, ST3GAL6, AGT, JAML, MYOM3, DPT, TUBGCP2, ARG1, EGFR, ALCAM, MAN2A2, SLC3A2, MUC20, PSMA6, LTA4H, LOX, IRGC, ICAM3, ATRN, ANXA4, YWHAG, CAMP, SEMA4A, ANXA11, PON3, ST6GAL1, ASAH2, FLNB, IGF2R, GRB7, PTPN6, RAD23B, ACTN4, FLNA, COL1A2, APP, PLG, PCDHGB7, GGT7, SERPINC1, SNX6, C1QC, RPS5, HPD, IQGAP1, GLG1, CCS, ITGA2B, PNLIP, FAM110D, MANBA, RNASE2, CNTN6, IL16, FCGR3B, IL13RA1, VSTM2A, COL5A2, LRRC4B, C6, CAST, CAMK2G, FAH, INTS4, NAGA, ESPL1, MMRN1, CHIT1, STIP1, B3GNT2, MADCAM1, EPB41, GPLD1, SERPINA11, CDSN, EHD2, CTRB2, CALM3, NAPRT, MGP, CFHR4, ILF3, ACTR3, ENO1, MLEC, NSFL1C, LILRB5, C8B, EPRS1, ITIH3, DPEP2, NOTCH4, HSD17B3, EPB42, LDLR, AHCY, RPL8, ACO1, ART4, XYLT2, FDPS, IGDCC4, IL7R, ANXA1, RTN4R, BTN2A2, LRRC19, ITGA9, C1QTNF3, GRM2, LRRN4, FGFBP3, PI16, HERC2, APOA4, CD209, COL6A3, TMPRSS13, STRN3, MRC1, GLIPR2, SEMA4B, HPRT1, LMAN2, PRDX2, S100A11, LXN, FBN1, PMEL, TCN1, ASGR2, SECTM1, CDHR5, RAP1B, GALNT10, GFAP, FUCA1, CHRDL2, ST8SIA4, SPP2, CPA2, MMRN2, ANGPTL6, C1QB, LRG1, GSTT1, AKAP9, HSPA13, REG1A, KRT73, C1QA, FABP4, AKR1A1, APOC2, RFX6, GXYLT1, MEGF9, GSN, H2AC20, DPYSL2, ATN1, CCN2, SERPINB1, ANTXR1, DDX60L, CAPN2, PGK1, ENG, IHH, APOA2, CD248, ACTB, MAN1B1, ANK1, PEBP1, SVEP1, CCDC126, PGM2, LECT2, IDS, FAM171A1, FGA, TPSB2, G6PD, JAG1, AZU1, CKM, PDGFRB, ADGRE5, HRG, GOLGA6L6, RANBP2, MERTK, NID2, SBSN, FUCA2, SDC1, CALML3, KNG1, ECM1, RNH1, CSTA, ADGRG2, OAF, PMP2, LRIG2, UBC, MMP19, GGCT, CHST15, MYDGF, SELP, FGFR3, DLD, TNC, COL1A1, GCLC, NOTCH1, PCOLCE, GPT, NRP1, OLFML2A, CBLN4, IGFBP3, ADAM10, NPC1L1, RHOC, ADSL, ANGPTL8, SERPINA4, COLEC12, PSMD9, SCARF2, TF, VIM, CLIC4, CDH13, FST, RBM25, CD109, F10, APOBR, PLCB3, CHST12, NOTCH3, FBP2, MB, IGFALS, CES2, NAV2, NUPR2, TWSG1, MIA3, KRT6C, FAM20A, SHANK1, ALDOB, DSG2, HLA-DPA1, EFEMP2, RPS20, PRKDC, PEBP4, REG4, ERAP1, PRL, S100A8, PLXDC2, CALR, FCMR, LRIG1, CD177, CD101, KRT10, PGD, PRCP, LYZ, OGN, TREML1, AGO3, ACLY, ECI1, FAT4, ART3, CGN, CAND1, SELL, PCDH9, ACTC1, CHGB, PAWR, SEMA7A, CTSS, IGFBP6, NPL, PRF1, HSPG2, LCN2, ITGA7, SERPINA1, TUBA3E, HEXB, GALNS, FOLR2, F9, MEPE, ANXA7, HLA-A, ADH1A, ADAM22, AEBP1, KLK11, COL12A1, PRDX6, H2AC14, GLUD1, NIF3L1, FETUB, GPI, MYRF, FGB, COL6A1, RPL5, NELL2, ZNF358, C4B, AXL, FLT4, SMARCA2, ASL, A1BG, TAP2, HSPA9, MANSC1, DCHS1, ANGPTL2, C1QTNF5, LIPG, CA2, CST3, APLP1, LAMP2, GOT1, NECTIN2, COL16A1, H2AC4, LY75, F12, OXSR1, PCDH12, SERPINA3, SFTPA2, UBA1, PSMC6, NID1, ACAT2, ACP1, NEB, CD44, APOL2, MFAP4, POFUT1, NECTIN1, FABP5, DNASE1, PTGDS, LAMA4, SDF4, E2F7, ATP5F1B, RECK, USP34, CPB2, TUBA3C, MICAL3, VTN, HNRNPU, DNAH11, GFM1, CPVL, ALAD, EHBP1L1, FHL1, IGF2, ITGB2, GNS, HSPA1A, CFAP206, AHNAK, COL4A1, ROR1, PRSS23, FCGR3A, SOD1, ENTPD5, LMNA, LCAT, GSTP1, GMPR2, HPCA, CFL1, EVPL, LPL, PARVB, ADD1, ADPGK, ATP2C1, LASP1, BLMH, MTPN, ADGRL4, PYGL, RAB15, MET, COMP, SPON1, MVD, CNKSR3, COLEC10, SERPINA7, COL2A1, HSPB1, HMOX1, CPN1, IL1R2, FKBP1A, PREP, H1-1, CHRDL1, CAMK2B, ADGRG6, APOC1, NPHP3, DAG1, RAP1A, STAB1, SRGN, SUSD5, ENPP1, KRT2, ENPP7, GOLGA2, THOP1, RPS3, RAB1B, RAD51AP1, GHR, ZNF462, FABP1, TCP11L1, NOTCH2, SERPINB3, GLRX3, PLEKHN1, COL15A1, DDX17, CNTN1, IGFBP1, PM20D1, C4BPA, MYH9, LSAMP, FSTL1, CA6, TENM3, SIGLEC14, GNPTG, ACAN, TYMP, ITIH4, PCYOX1, CFI, CPA1, ZNF407, ADAMTSL4, IQGAP3, NDST1, RAB14, GRN, PRNP, RTN3, B4GALT1, CES1, KRT78, DCXR, PDIA4, ST6GALNAC1, EVC2, H2AC12, NT5E, RNASE1, EWSR1, THBS2, ATP5F1A, PYCARD, KRT77, TMC7, CDH23, LAMA2, PLD4, MSTN, PFKL, HAL, CRHBP, APCS, PPIA, LDHA, EPB41L2, POLQ, AK1, GOLM2, GLB1, THBS4, ATP1A2, TUBB, JUP, SPIRE2, AZGP1, MUC2, FGL1, PARK7, PSMB4, IGLL1, AHSG, SERPINA5, OSMR, HSP90B1, DNAH14, SUMO2, PCDHGC3, ERP44, IQCC, MAPK14, IL18BP, LSR, RBP4, CSF1, MDN1, CGREF1, ESAM, DMKN, ACP5, ENPP2, PATJ, ACTG1, GDI1, HSPA8, KIF26B, HSPA1B, PDIA3, FBP1, RNASET2, CALM2, LTBP1, SLC38A10, TFPI, FAM120A, SORL1, PLA1A, FBLN2, THBS3, USE1, QSOX1, BOD1L1, ADH4, PLEK, HPCAL1, KRT16, GPNMB, ANTXR2, GALNT5, B4GAT1, SPINK1, RNASE6, RPS27A, ZNF641, ACTN1, SERPIND1, ROBO4, AGO2, NPW, ATP2B4, CLU, PKLR, APOE, ARPC2, SPINT1, CHST3, PGLYRP1, CRTAC1, ALPL, CS, HK2, TMEM132C, PROCR, HTRA1, BTBD8, COL11A1, NRCAM, SYNE1, EIF4G1, PSMB5, SUSD2, MMP9, NENF, ZFP82, PSAP, GCG, GP5, HSP90AA1, PIK3IP1, SELENBP1, PPIC, SLC4A1, MMP2, B3GAT3, FCGBP, SSBP4, DSCAML1, MSLN, OPCML, AGRN, TMEM132E, CLIC1, ZSCAN29, LEPR, TGFBR3, FSTL3, PTPRM, KCNB2, LUM, CDH17, LGALS7, COL5A1, SMPDL3A, PDIA6, USF3, HTT, ZAR1, VMO1, CADM1, RANBP1, NOA1, SERPINB6, SERPINI2, HDGF, SPRR1B, VAT1, RAB13, DMTN, MMP3, H2AC1, APOA5, SCGB2A1, UBR2, SETX, GANAB, CSPG5, DNAJC3, PLXDC1, CTSL, DSC1, EEF1A1, INHBC, LCN1, MTTP, CRISP3, NCAM2, SEC16B, LDHB, SORBS2, GGH, CUTA, PRKCSH, CDH16, ITGA2, NUDT5, VSIG8, FXYD2, POF1B, TGFBI, FGFBP2, FERMT3, KLK6, HNRNPA1L2, SERPING1, BMPR2, UGP2, ZNF107, F8, PROC, ZYX, OIT3, KLK7, HEXA, AGO4, PPBP, OSCAR, EYS, FBLN7, PGAM1, VASN, YWHAQ, ADA2, UGT2A3, A2M, EPHX3, EFEMP1, SCARA5, HK1, FCN1, WARS1, COL6A2, APOL1, LBP, CFB, MSN, NRXN1, CSF2RA, LRP1, PAMR1, GOLGA6L7, PSMB7, BPIFB1, CHMP6, CTSB, C7, GGT5, ACYP1, CILP, STAB2, AK2, HRNR, SOD3, NINL, DOK3, KDR, COPS7B, SIRPA, TOR1A, AMY2B, LOC102724971, PTPRB, NEO1, SHH, GAA, PVR, PSMD2, PGLS, BLVRA, CBLN2, SPEG, PEAR1, KRT27, MDH2, PCMT1, LPA, CPB1, FBLN1, TAGLN2, TIMP1, PGA4, CTSH, SNCA, RGMA, HEPACAM2, GAB2, PTPN11, CD14, ECM2, ARAF, MMP8, PEPD, PAPLN, HP, SERPINF2, FCRL5, H1-3, FAM234A, CETP, ITIH1, AP1B1, MT1X, F11, GCNT1, RETN, DDT, CSPG4, KRT83, SERPINE1, GPX3, CD163, LGALS3, SDK1, PRSS57, PLA2G15, IFT122, ACAA1, GMFG, CEMIP, GLUL, SIRPB1, COL18A1, VWF, PKD1, GGT1, BICD2, SDC4, RNF169, CEACAM6, PSMB2, PLD2, MATN2, CSF1R, BST1, CFHR2, GSR, IL33R, CELA3B, KLK5, HYOU1, SLC4A8, KIRREL1, TNFRSF13B, PSMD6, XPNPEP2, PZP, IDH1, ORM2, UGGT1, TALDO1, H6PD, PF4, PCDHGB1, FAT2, ADAMDEC1, ASPH, PRAP1, CTSA, IVL, PCOLCE2, APOC3, LAMP1, BASP1, LRRTM2, APOB, FH, RPS28, C5, PRG4, FOLR3, GFRA2, VNN1, NRP2, GSS, SAA1, FTL, S100A16, METAP2, LTBP4, H2AZ1, ADAM15, MYO5C, CD34, PTK7, DPP4, F13A1, EPHB4, CCDC80, ACE, PECAM1, KLK1, DDR1, THSD7A, PAM, PLA2G12B, MYO5A, CLC, LORICRIN, MGAT1, DNPH1, RNASE4, HBG1, FBLN5, TNFSF13, TMEM25, PFN1, ASAH1, HKDC1, HDHD2, STXBP1, MASP2, TNFRSF21, KIT, PTPRS, IMPA2, SAA4, MAN2A1, PSMD12, CDH15, PKHD1L1, PGC, ADAMTS8, CALU, MPO, HSPA4, EIF6, SAA2, PSMB6, PCSK6, DDOST, TGM3, CA4, FN1, RPS11, MXRA8, RPL4, OTC, CADM4, OLFM1, CTBP1, FAT1, CFHR3, PTPRJ, DPYD, KRT17, YBX1, DSC3, SPTA1, CRYZ, PCSK9, TLN1, PCDHGB4, VCAN, AHDC1, ME1, VCP, C6orf120, ICAM2, TIMP2, NHERF1, HBZ, GNAT1, CEMIP2, GPC1, ABCC3, YWHAB, ITLN1, MRC2, CCBE1, HCLS1, PLXNB1, TNN, HGFAC, C3, SNCB, PLA2G7, NAXE, WNK1, CBR1, BPGM, JCAD, TMED3, ISLR, LIPA, CLEC3B, CNDP1, SPINK5, LAMC1, OTUB1, FGFR2, DKK3, APOC4, SUMO3, DPM3, SERPINB12, INHBB, SMIM41, BMP1, SLC26A2, LSP1, CD33, SSC5D, TPM4, PLXNA1, ATP6AP1, IGFBP4, MDH1, APOH, S100A9, TREM2, HMBS, HEPHL1, C4A, PRPS2, MED1, CD99, SRI, GLUD2, LRP11, SCG3, ABI3BP, RNPEP, NCAM1, CALM1, QPCT, RAB35, GINS4, CST6, SCN1A, ANG, B2M, ST18, ENO3, TRHDE, GC, POMGNT1, PCDH1, AKAP12, IL6ST, IFI30, IRGM, ADIPOQ, GALNT18, ERBB3, CTSZ, HYAL1, FABP3, NRXN3, BHMT, MEGF8, IDH2, IL6R, GOLGA6L2, RAD23A, TIE1, C1RL, CALML5, LILRB3, H2AX, MEP1B, KRT23, ENDOD1, SEZ6L2, PRPS1L1, MYL6, CSRP1, NRAP, GHRL, WDR1, EZR, FGG, CORO1C, SEMA6C, H2AC6, HMCN1, CR2, MAN1A1, THBS1, TRPM2, ANGPTL4, LMAN1, ITGB1, H2AZ2, ANXA3, FSCN1, ARMH4, HNRNPK, TPI1, ATP1B1, CD53, RAN, KRT79, PLXNA3, PSMC5, CORO1A, CHAD, MAN2B1, MYOC, MXRA5, AGBL3, SMARCA4, CAP1, SEMA3G, FCGR2A, TXN, EHD1, DNHD1, ATP6V1B2, CRELD1, LYVE1, ARSG, MYLK, LILRB1, NSF, LIPC, TTN, KRT80, NUCB1, LTBP2, AQP1, DPP3, ENPEP, OMD, MINPP1, CPM, PKDREJ, TGM1, L1CAM, CCL15, ANGPTL3, TFRC, AOC3, HELZ, TGOLN2, CTSF, TCN2, CNDP2, AGR3, PCDH18, CFD, CTBS, TPT1, CTSV, EPHA4, CPA4, PRXL2A, ROBO1, CDON, PCDHGB2, LILRB2, TAGLN, LRRC15, GDI2, CDA, PTPRF, ACHE, AASDH, FURIN, SLPI, GASK1A, H1-4, LAMB2, PSMA2, TACC2, FAM3C, LCP1, DCD, S100A14, C8G, MUC5B, ARHGAP1, ITGA1, PSME1, ITGAV, MED22, VEGFC, AMBP, PAFAH1B1, TIMD4, CFP, EPHA7, ITGA5, GTF3C1, NPC2, KRT31, MAT2A, AGO1, NME3, PLD1, TPM2, ZFP14, CD93, CD58, CD276, H2AC21, NCALD, CNTN5, NOMO2, GBA1, PSMA4, CNTN3, AGAP3, SERPINA10, CDH19, AFM, CNTFR, AGA, CD5L, PXDN, PPP1R9B, KPRP, DCN, B3GNT7, APEH, SIAE, RRBP1, CRP, ACTA2, RBBP8NL, ARSA, KMT2A, ADISSP, FCN2, RAB1A, MYL9, F2, UBE2V2, PRSS2, CASP14, PTX3, GBE1, SELENOP, CAPG, ADAMTS13, DBH, NAGPA, SERPINA12, BTN2A1, HBB, MAN2B2, S100P, ZG16, GDPD3, BCHE, PNLIPRP1, STRIP2, KRT86, CD59, C2, FAM20C, PSMA3, RAB5C, CAPZB, ATP6V1A, KRT3, MCAM, C9, SERPINA6, BROX, GOLIM4, YWHAH, IGFBP5, HAO1, GLCE, GOLM1, NTS, CNTN4, MUC16, H2AC25, CLPB, HHIPL1, REG3A, ADAMTSL2, ADGRL2, RAC2, KRT6A, PGLYRP2, DSG1, WNK2, ICAM1, PLXNB2, HK3, PLTP, LAMB1, GAPDH, SEC31A, COL4A3, C1S, H2AJ, ADAMTS7, ERAP2, HPR, MASP1, ZNF469, PLIN3, FGFR1, GPX1, ITGB3, PTPA, SPTB, PKP1, CYRIB, CLEC11A, CTSD, PSMD3, RPL12, PLXND1, PGK2, HIBADH, PCDHGB3, LAMA3, DLST, MYL12A, CHST10, KRT33A, SKP1, APOM, KRT81, IFT172, PGM1, NEDD4, KRT15, ASPN, UBE2V1, OLFML3, GALNT6, HLA-C, MTAP, NOMO3, HABP2, COL5A3, YEATS2, PKM, GKN1, VSIG4, RHOA, LAMA5, PODXL, TGFBRAP1, EHD3, GAS6, DSP, TGFB1, IGFBP7, CAPZA1, PSMC1, LGALS3BP, CR1, KRT14, TBCB, KRT1, SDK2, EBF1, HBD, METRNL, CCL18, YWHAZ, ACTR2, KRT5, CLSTN1, ST14, SNED1, H2AC7, CD84, PRPS1, CAVIN2, KLK14, TGFBR2, GNAI2, TMPRSS11D, EPHA1, CACNA2D1, H2AC11, HPX, GALNT7, FLG, SPP1, MAST2, PTPRK, SHPK, ANKLE2, VASP, PDLIM1, MBL2, LGALS1, B3GNT8, PRDX1, TEK, WWTR1, EXT1, AMH, GLIPR1, APOD

Column: ADVS-12-2410142-s004.xlsx-Glycopeptide_results_TMT-Gene_name
Genes (238): PON3, CFHR5, MEGF8, CFP, CTSD, SLC38A2, AZGP1, SERPINA10, CD44, AHSG, MST1, CPN2, KLKB1, IGF2R, CHD4, PTPRJ, IL6R, MINPP1, CNTN1, ICAM2, CTSC, LCN2, GNPTG, CD5L, SERPINA1, CNN2, SNX4, NTM, SERPIND1, APOH, FCN3, COL6A6, APOB, A2M, CACNA2D1, F5, SELENOP, MPO, SOD3, CFHR4, OLFM1, LYVE1, CPB2, C1R, ADGRG6, MERTK, GPATCH8, PROC, APOD, KNG1, BTD, CTSF, PRG4, TF, GPNMB, FN1, CDH5, CSF1R, LCAT, GPR156, CR2, C6, HPX, VWF, IL1RAP, CNDP1, PCYOX1, CLU, FGB, ANGPTL3, AMBP, APOF, NOL10, KIF5B, C4BPB, HP, QSOX1, FGFR1, CFHR3, NUP50, ITGA1, CADM1, CRISP3, SERPINA3, FUCA2, LUM, GRIA2, CD109, CFI, HLA-DPB1, ORM1, ATF6, CFHR2, LAMP1, THBS1, AFM, SLC19A3, ADA2, FUCA1, MAN1A1, APMAP, MASP1, SERPINA5, ENPP2, SERPINC1, NGLY1, PON1, PM20D1, PLG, NRP1, C1RL, CBLN4, GLB1L2, LGALS3BP, GGH, C7, C5, IL1R2, HS3ST1, DPP4, PRG2, ADGRF5, C8A, ITIH1, INHBE, XKR4, SERPINA6, MYOM1, ENPEP, C2, LRG1, MRC1, SEMA4B, CP, APOM, F12, GPLD1, GRN, MCAM, IGFALS, C4A, MFN2, VTN, C4BPA, CNTN3, DSG2, ECM1, COMP, LRRC53, COL3A1, SERPINA7, TAB2, ADAMTS13, ABI3BP, CFH, FGG, SHBG, SERPINA4, MILR1, APCS, HRG, NRCAM, ZWILCH, DBH, AXL, PZP, ADAMDEC1, CD163, CPM, TIMP1, IL6ST, BCHE, F2, IGFBP3, C3, HEG1, DOCK10, CETP, LPA, SERPINF1, FCN2, LAMP2, PTPRM, CNTLN, F13B, ITIH3, CHL1, VASN, CNTN4, FOLR1, STIMATE, FETUB, TFPI, POSTN, TNC, TOR1AIP1, PGLYRP2, CFB, NAGLU, CASP12, FSTL1, CDH13, C1QA, TP53, JCHAIN, PLTP, ITIH2, PTPRF, MTUS1, ORM2, GC, SMC4, SERPING1, HYOU1, PTPRC, ANPEP, ALB, FCGBP, ANKDD1B, LRP1, NTRK2, A1BG, TCFL5, PVR, ATRN, MASP2, C8B, ICOSLG, AGT, CD14, ZSWIM8, HGFAC, VNN1, SELL, TNXB, F11, FBLN1, C9

Column: ADVS-12-2410142-s005.xlsx-DeepPRM_list-Gene_name
Genes (109): S100A8, MARCKS, S100A11, GSN, SLMAP, HBB, NADK2, CHL1, FTL, CALD1, HK1, APOC3, KRT8, ANXA1, DMTN, A2M, KRT10, VCP, FABP3, KNG1, LPA, LGALS3BP, HBD, CFHR1, TTR, SNCA, CCDC22, ALDOB, LIMA1, SERPINA1, MAP7D1, FCGBP, APOA1, VNN1, ALB, FBLN5, HBA1, KRT5, APOC1, SERPINA3, F10, SUCLG2, CD44, ATRN, MMP9, RICTOR, POSTN, SPTA1, MUC6, SACS, RRBP1, KRT1, LRG1, PTX3, AP2M1, TNC, FN1, KRT9, DOCK2, SMNDC1, SLC4A1, ADIPOQ, HFE, FBLN1, IGFBP2, MACF1, KRT73, MBL2, CLU, VWF, MUC16, DES, MYL6, PRL, HP, CSRP1, SF3B1, ZNF521, ANXA3, SELL, LDHA, C9, PRDX2, ACTB, NME3, VIM, C3, NEB, F13B, APOB, IGFBP1, VCL, KRT14, TF, CFHR4, ITPR1, ADD1, S100A9, MYH11, DST, CR1, MGP, APOC2, COL1A1, CLASP2, ACTA2, ENO3, NCAM1, APOE

Column: ADVS-12-2410142-s005.xlsx-Differential_analysis-Gene_name
Genes (102): HFE, CALD1, IGFBP2, MBL2, SERPINA1, ADD1, F10, LRG1, ATRN, TNC, F13B, MGP, KRT73, TTR, PTX3, ITPR1, ALDOB, VWF, ACTA2, ANXA1, ALB, MARCKS, CR1, CFHR4, NME3, C3, MYH11, S100A9, FN1, CHL1, POSTN, SUCLG2, VCL, CFHR1, ACTB, DMTN, S100A8, VCP, A2M, CSRP1, COL1A1, KRT9, SLMAP, CCDC22, LDHA, DOCK2, AP2M1, KRT5, S100A11, ADIPOQ, RICTOR, SELL, ZNF521, PRDX2, KRT10, HP, C9, VIM, MYL6, FABP3, GSN, ENO3, FBLN5, SLC4A1, NADK2, KRT8, VNN1, LGALS3BP, CLU, KNG1, NEB, HBB, TF, FTL, FBLN1, CLASP2, MACF1, HBA1, NCAM1, KRT1, PRL, LIMA1, SACS, CD44, HBD, DST, FCGBP, MUC16, SF3B1, MMP9, MAP7D1, RRBP1, KRT14, MUC6, SERPINA3, DES, SNCA, SPTA1, ANXA3, SMNDC1, IGFBP1, HK1
